Paper: PMC12918938
Source: Rummagene, which extracts columns of genes from supplementary tables. Genes are given as human symbols even where the study used another organism, and not in the table's order.

Column: media-1.xlsx-Supplementary_Table_2-Unnamed_5
Genes (87): ADAM12 ADGRB3 ADORA2A ADTRP ANKRD20A1 ANKRD55 ANO9 AOC1 APOBEC3B BCL2L14 BTLA C1orf21 CADM1 CCDC74A CCL19 CCL22 CCL3L1 CD200 CD274 CDH2 CLCN1 CLCN4 CLEC4C CLNK CRLF2 CXCL11 CXCL12 DBN1 DPP4 DYSF EBF4 ECE1 ENOX1 ENPP1 ENTHD1 ERICH5 EYA4 FBXO17 FBXO27 FCRL6 FFAR3 GCSAM GPC5 GRAP2 HCAR3 HMSD HTR3A IDO1 IGSF21 IL20 INSM1 KCND3 KIF23 LAD1 LAG3 MREG MSC NCALD NCAM1 NCCRP1 PLPP3 PNOC RAB15 RAMP1 RFPL4AL1 RHEX ROR1 RUBCNL S1PR1 SLC7A11 SLCO5A1 SMOC1 SYNPO2 TACSTD2 TFPI2 TLCD5 TMEM150C TNFRSF11B TNNT2 TREML1 TSPAN13 TSPAN2 TUBB2B UBD VCAM1 XCR1 ZNF462

Column: media-1.xlsx-Supplementary_Table_2-Unnamed_10
Genes (1033): A2M ABCB1 ABCC4 ABHD17C ACHE ACKR3 ACOT11 ACSM3 ADAD2 ADAM12 ADAMDEC1 ADAMTS10 ADAMTSL4 ADAP1 ADARB1 ADCY4 ADGRB3 ADGRD1 ADGRE1 ADGRE2 ADGRE3 ADGRG5 ADM ADORA2A ADTRP AFDN AGR2 AGTRAP AIM2 AKR1C3 ALDH3B1 ALOX15B ALOX5 ALOX5AP ALPK2 AMIGO2 AMZ1 ANGPTL4 ANKDD1A ANKDD1B ANKH ANKRD20A1 ANKRD22 ANKRD33B ANKRD65 ANTXR1 ANXA3 AOC1 AP3M2 AP5Z1 APOC2 APOL1 APOL3 APOL6 AQP9 ARAP3 ARHGAP10 ARHGAP20 ARHGAP24 ARHGAP6 ARHGEF10L ARHGEF11 ARHGEF40 ARL5C ARMCX1 ARMCX2 ARMH1 ASB2 ASB9 ASGR1 ASGR2 ATP6V0A1 ATP6V1B2 ATP8B4 AZI2 AZIN2 B3GNT5 BACH2 BATF3 BCL2 BCL9L BCO2 BEND5 BHLHE41 BIK BLNK BLOC1S6 BMAL2 BMP1 BNC2 BOD1L1 BST1 BTLA C10orf105 C12orf42 C1QA C1QB C1QC C1orf21 C1orf53 C1orf54 C3 C3AR1 C5AR1 C5AR2 CA2 CACNA2D3 CACNA2D4 CADM1 CAMK1 CAMKK1 CAMP CAPG CARD16 CARF CARMIL1 CASP1 CASP10 CASP4 CATSPER1 CCDC122 CCDC126 CCDC170 CCDC50 CCDC74A CCDC74B CCK CCL17 CCL19 CCL20 CCL22 CCL24 CCL3 CCL3L1 CCL3L3 CCNA1 CCND1 CCND2 CCR1 CCR2 CCR5 CCR7 CCR9 CCRL2 CCSER1 CCSER2 CD101 CD109 CD14 CD163 CD163L1 CD180 CD1A CD1B CD1C CD1D CD1E CD207 CD209 CD244 CD274 CD276 CD300A CD300C CD300E CD300LB CD300LF CD5 CD9 CDA CDC42EP2 CDCA7 CDCP1 CDH2 CDH26 CDIP1 CDKN1C CDKN2B CDKN2C CDR2L CEACAM4 CEBPA CEBPB CEP126 CFAP263 CGREF1 CH25H CHML CHRNA6 CHST11 CHST13 CHST7 CIB2 CIMAP1C CKAP4 CKM CLCN1 CLCN4 CLCN5 CLDN1 CLEC10A CLEC14A CLEC17A CLEC1A CLEC4A CLEC4C CLEC4D CLEC4E CLEC4F CLEC4G CLEC5A CLEC6A CLEC9A CLMB CLNK CLSTN2 CMKLR1 CNR2 CNRIP1 COA3 COL18A1 COL4A4 COL9A2 COL9A3 COLGALT2 COPG1 CPEB3 CPED1 CPNE3 CR1 CRACDL CREB5 CRIM1 CRLF2 CSF1 CSF1R CSF3R CST6 CSTA CTNND1 CTNND2 CTSB CTSF CTTNBP2 CX3CR1 CXCL1 CXCL11 CXCL2 CXCL3 CYB561A3 CYBB CYBRD1 CYGB CYP27A1 CYP2E1 CYSLTR1 CYYR1 DAB2 DAGLB DBN1 DDO DDX43 DDX60 DDX60L DENND3 DENND6A DEPP1 DEPTOR DESI1 DESI2 DGAT2 DGKG DHRS9 DIRAS1 DLEU7 DLG4 DLGAP3 DMD DMXL2 DNAH11 DNAH17 DNAJC12 DNASE1L3 DOCK4 DOK2 DOK3 DPP4 DPYD DSC2 DSCAML1 DTNA DUSP6 DYSF EBI3 ECE1 ECHDC3 EEIG1 EFCAB13 EFCAB14 EGLN3 EGR2 ELAVL4 ELL2 EMC1 EMC3 EMC4 EMC6 EMP2 ENG ENHO ENOSF1 ENOX1 ENPP1 ENPP3 EPB41L3 EPS8 EPS8L2 EREG ERICH5 ESAM ETS2 ETV5 EYA4 F13A1 FAM110B FAM131B FAM13A FAM169A FAM20A FAM3B FAM89A FAS FBXO16 FBXO17 FBXO27 FCER1A FCGBP FCGR1A FCGR2A FCGR2B FCGR2C FCGR3A FCMR FCN1 FCRL6 FCRLB FGD4 FGD6 FHAD1 FHL1 FILIP1L FKBP1B FLNB FLT3LG FMN1 FN1 FNDC3B FOLR2 FOXB1 FOXO3 FPR1 FPR3 FRMD4B FUCA1 FXYD1 FXYD6 FYB1 FZD3 GABARAPL1 GADD45G GALR2 GAPT GASK1B GATM GBGT1 GBP1 GBP2 GBP3 GBP4 GBP5 GCSAM GDF7 GGT1 GGT5 GGTA1 GIMAP1 GIMAP2 GIMAP4 GIMAP5 GIMAP6 GIMAP7 GIMAP8 GIPR GLDN GLT1D1 GLUL GMPR GNAO1 GOLGA6L10 GOLGA6L9 GOLGA8N GPNMB GPR153 GPR162 GPR31 GPR34 GPR84 GPRC5A GPRC5C GPT2 GPX7 GRAMD1B GRAMD2A GRAP2 GRIP1 GSE1 GSTM3 HAAO HACD1 HAMP HAS1 HBEGF HCAR2 HCAR3 HELZ2 HERC5 HERC6 HES1 HES4 HGF HK2 HK3 HLA-DOB HLA-DQA1 HLA-DQB1 HLA-DRB4 HMGA2 HNMT HNRNPDL HNRNPF HOXA5 HOXA7 HPGD HPGDS HSD11B1 HSPBAP1 HTR3A HTRA1 ID3 IDO1 IER3 IFI44 IFI44L IFI6 IFIT1 IFIT2 IFIT3 IFITM1 IFITM10 IFITM3 IFNL1 IFNLR1 IGF1 IGLON5 IGSF6 IKBKE IL10 IL13RA1 IL17RA IL18 IL1A IL1B IL1R1 IL1RAP IL1RN IL23A IL36R IL3RA IL6 IL7R INHBA INSM1 IPCEF1 IQCE IQSEC2 IRAK3 IRF4 IRF8 IRS2 ITGAM ITGAV ITPR2 ITPRIPL1 ITSN1 JAG1 JAM2 JUP KCND3 KCNE1 KCNE3 KCNE5 KCNK17 KCNMA1 KCNN4 KIAA0513 KIF17 KIF23 KIFC3 KISS1R KLF2 KMO KMT2A KMT2E KYNU LACC1 LAD1 LAG3 LAIR1 LAMB3 LAMP1 LAMP3 LAMP5 LAMTOR5 LAYN LCN2 LDLRAD2 LDOC1 LGALS3BP LGALS8 LHFPL2 LILRA1 LILRA6 LILRB1 LILRB2 LILRB3 LILRB4 LIPE LIPH LIPN LONRF3 LOXL3 LPAR1 LPL LPXN LRMDA LRP1 LRP6 LRRC1 LRRC18 LRRC25 LRRC61 LRRCC1 LTB4R2 LTC4S LYPD3 LYSMD2 LYST MACC1 MACROD2 MAF MAFB MAMLD1 MAP2K6 MAP3K6 MAP7 MB21D2 MBOAT4 MCEMP1 MCF2L2 MCUR1 MEAK7 MEFV MEI1 MEIKIN MERTK MGAM MITF MLKL MLLT11 MMP12 MMP14 MMP19 MMP2 MMP9 MN1 MOB3B MPC1 MPC2 MPP7 MRC1 MROH1 MS4A14 MS4A4A MS4A4E MS4A7 MSC MSLN MSR1 MSRB1 MT-ND5 MT1F MTCL2 MTERF2 MTFR1L MTG2 MTMR11 MTR MTSS1 MTSS2 MXI1 MYCL MYEF2 MYLK MYO7B MYZAP NAALADL1 NABP2 NADK2 NAGS NAIP NBPF12 NCALD NCAM1 NCAPH NCCRP1 NCF2 NCR3LG1 NCS1 NEGR1 NELFCD NEXN NFE2 NFIL3 NHSL1 NINJ2 NLRC5 NLRP4 NLRP6 NOCT NPIPB6 NPL NR1H3 NRG1 NRGN NRP1 NRP2 NSUN7 NUBPL NUCB2 NUDT17 NXPE3 OLFM2 OLFML2B OLFML3 OLR1 OMD OPN3 OSBP2 OSBPL1A OSM OTOA OXER1 P2RX7 P2RY12 P2RY2 PAG1 PAK3 PALLD PANX2 PARP15 PATJ PAWR PCBP4 PCDHAC1 PCED1B PDCD1LG2 PDE1C PDE2A PDE3B PDE4D PDE8B PDGFC PEA15 PEDS1-UBE2V1 PELI2 PER3 PHLDB1 PID1 PIGZ PILRA PIP5K1B PKD2 PKM PLA2G4A PLA2G7 PLAAT3 PLAGL1 PLAU PLCB1 PLCD1 PLCL1 PLD4 PLEK2 PLEKHA1 PLEKHA7 PLEKHG4B PLEKHM3 PLIN2 PLPP1 PLPP3 PLPPR2 PLTP PLXDC2 PLXNA2 PMEPA1 PMP22 PNLDC1 PNMA1 PNOC PPARD PPARG PPFIBP1 PPFIBP2 PPM1H PPM1J PPP1R3G PPP2R2B PPY PRAM1 PRDM1 PRDM8 PREX2 PRKCA PRKCE PRKCH PROCR PRSS3 PRSS36 PSD3 PSTPIP2 PTAFR PTGIR PTGS1 PTGS2 PTK2 PTK2B PTX3 PYGL QPRT RAB15 RAB3D RAB7B RAC3 RALGAPA2 RAPH1 RASA3 RAVER2 RBKS REG1A RELL1 RENBP RETN RETREG1 RFFL RFPL4A RFPL4AL1 RFX2 RGL1 RGS16 RHBDF2 RHEX RHOB RHOBTB2 RHOBTB3 RHOU RHPN1 RIGI RIN2 RIPPLY3 RMDN1 RNASE1 RNASE2 RNASE4 RNF125 RNF130 RNF175 RNF213 ROBO4 ROR1 RRAD RRAGD RSAD2 RTCA RTL5 RTN1 RTP4 RUBCNL RUNX2 RUSF1 S100A12 S100A4 S100B S1PR1 SAMD12 SAMSN1 SAP30 SC5D SCARB2 SCN1B SCN4B SCPEP1 SDC3 SDC4 SDK1 SDS SDSL SEMA4D SEMA6B SERINC2 SERPINA1 SESN1 SEZ6L SH3PXD2B SH3RF2 SHB SHE SHISAL2A SIDT1 SIGLEC1 SIGLEC12 SIGLEC14 SIGLEC5 SIGLEC7 SIGLEC9 SIK2 SIPA1L2 SIRPA SLAMF1 SLAMF7 SLC11A1 SLC12A5 SLC15A3 SLC16A10 SLC19A1 SLC1A3 SLC22A15 SLC24A4 SLC25A4 SLC37A2 SLC38A12 SLC40A1 SLC46A1 SLC46A2 SLC49A4 SLC52A1 SLC6A12 SLC7A5 SLC7A7 SLCO2B1 SMARCD3 SMIM24 SMIM3 SMN1 SMO SMOX SMPD3 SMPDL3A SMPDL3B SNAI1 SNCA SNRPN SNTB1 SNX18 SNX22 SOBP SOCS2 SORL1 SORT1 SOWAHD SOX12 SPATC1 SPHK1 SPIDR SPINK2 SPP1 SPR SRBD1 SRGAP1 ST6GALNAC3 STAB1 STAMBPL1 STAP1 STARD13 STING1 STON2 STRIP2 SUCNR1 SWAP70 SYCE1 SYNPO SYTL3 TACSTD2 TAGAP TANGO6 TBC1D16 TBC1D2 TCEAL9 TCHH TCN2 TDRD10 TENT5C TESC TESPA1 TFEC TFF1 TFPI TFPI2 TGFA TGFBR2 THBS1 THRB TIAM1 TIPE3 TLN2 TLR2 TLR4 TLR5 TLR7 TLR9 TMC4 TMCC3 TMEM106B TMEM132E TMEM140 TMEM14A TMEM150C TMEM158 TMEM163 TMEM170B TMEM176A TMEM176B TMEM217 TMEM255B TMEM268 TMEM35B TMEM51 TMEM52B TMEM71 TMEM86A TMEM8B TMIGD3 TMOD1 TMOD2 TNFAIP6 TNFAIP8L2-SCNM1 TNFRSF10C TNFRSF10D TNFRSF11B TNFRSF1B TNFRSF4 TNFRSF8 TNFRSF9 TNFSF12 TNFSF13 TNFSF14 TNFSF4 TNIP3 TNK1 TOM1 TOX TREM1 TREM2 TREML1 TREML2 TRH TRIB2 TRMT10B TRPC6 TRPM2 TRPM4 TRPV4 TSHZ3 TSPAN13 TSPAN2 TSPAN6 TTYH3 TUBB2B TUBB3 TVP23C-CDRT4 TYROBP UACA UBD UBXN11 UNC5B UTRN UTS2 UVSSA VAC14 VAV2 VCAM1 VCAN VEGFA VENTX VIPR1 VNN1 VPS37B VSIG4 WASF3 WBP1L WDFY4 WFDC6 WLS WNT5B WWC2 XAF1 XCR1 XYLT1 YPEL3 ZBP1 ZCCHC18 ZDHHC14 ZEB2 ZG16B ZNF106 ZNF185 ZNF366 ZNF462 ZNF618 ZNF662 ZNF697 ZNF711 ZNF804A ZSCAN25

Column: media-1.xlsx-Supplementary_Table_2-Unnamed_20
Genes (1031): ABCB4 ABCD2 ABHD14A ABI3 ABL1 ABTB2 ACHE ACP3 ACP5 ACRBP ACSL5 ACTR3C ACVR1C ACY3 ADA2 ADAM12 ADAM15 ADAM22 ADAMTS10 ADAT2 ADCY4 ADGRD1 ADGRE2 ADGRE3 ADISSP ADORA2A ADORA2B ADORA3 ADTRP AFF3 AGBL3 AGPAT1 AGTRAP AIF1 AIFM2 AIFM3 AIRE AK8 AKR1B1 AKR1C3 ALDH3B1 ALG8 ALOX15 ALOX5AP ALPK2 ANKH ANKRD33B ANKRD55 ANO9 ANXA3 AOAH AOC1 APBA1 APBB1IP APOBEC3H APOBR ARAP2 ARHGAP10 ARHGAP18 ARHGAP20 ARHGAP24 ARHGAP4 ARHGAP6 ARHGDIB ARHGEF10L ARL11 ARMCX5 ARMH1 ARNT2 ASB2 ASGR1 ASGR2 ASRGL1 ATOH8 ATP11C ATP13A2 ATP2A3 ATP8A1 ATP8B4 AXIN2 AXL B3GALNT1 B3GNT7 B4GALNT1 BAIAP2L1 BANK1 BCL2L14 BICDL1 BIK BIN1 BIN2 BIRC3 BLK BLNK BMAL2 BST1 BTBD19 C11orf21 C12orf42 C16orf54 C17orf107 C1QA C1QC C1QTNF1 C1orf115 C1orf162 C3 C3AR1 C3orf18 C3orf52 C4orf46 CA11 CACNA2D1 CACNA2D3 CACNA2D4 CADM3 CALHM2 CALML4 CAMK1 CAMK1G CAMK4 CAMKK1 CARD11 CARD8 CARD9 CASP1 CASP7 CASZ1 CATSPER1 CAV1 CAVIN2 CAVIN3 CBARP CBLB CCDC170 CCDC28B CCDC68 CCDC74A CCDC81 CCDC86 CCL17 CCL19 CCL22 CCL3L1 CCL3L3 CCNA1 CCNG2 CCNH CCR1 CCR2 CCR5 CCR7 CCSER1 CD101 CD109 CD14 CD163 CD1A CD1C CD1D CD200 CD200R1 CD209 CD244 CD274 CD300A CD300C CD300E CD300LB CD300LF CD302 CD33 CD36 CD48 CD5 CD70 CD80 CD93 CDH17 CDHR3 CDK2 CDKN2B CDS1 CDX2 CDYL2 CEACAM21 CEACAM4 CEBPB CELSR1 CENPS-CORT CEP135 CERS6 CFAP91 CGN CHN2 CHRFAM7A CHRNA7 CHST13 CHST15 CHST7 CIB3 CIDEB CIMAP1C CIT CKLF CKLF-CMTM1 CLCF1 CLCN4 CLEC10A CLEC12A CLEC17A CLEC1A CLEC2B CLEC4A CLEC4E CLEC4F CLEC5A CLEC7A CLEC9A CLIP3 CLNK CMPK2 CMTM3 CMTM8 CNFN CNGA1 CNN3 CNR2 COBLL1 COCH COL8A2 CORO1A CPEB1 CPED1 CPVL CR1 CRACD CRACDL CREB3L1 CRIP3 CRLF2 CRYL1 CSF1R CSF3R CSGALNACT1 CSRP2 CST6 CTH CTRC CTSF CTTNBP2 CUEDC1 CX3CR1 CXCL11 CXCL13 CXCL9 CYB5A CYBB CYP27B1 CYP2E1 CYP7B1 CYSLTR1 CYSLTR2 CYTH4 DAPK2 DBN1 DCAF12 DENND4C DEPP1 DGKD DHRS9 DHX58 DISC1 DLGAP2 DLGAP3 DLL4 DMC1 DMGDH DNAAF4 DNAH11 DNAH17 DNAJB5 DNM1 DOCK4 DOCK5 DOK3 DSG2 DTD2 DTNA DUSP15 DUSP23 DUSP6 DYNC1I1 DZIP1L EBF1 EBF4 EBI3 ECE2 EDARADD EDIL3 EEIG2 EFNB2 EGR3 EIF4EBP1 EIF4EBP3 EIF4G3 EMP1 ENO3 ENOX1 ENPP1 ENTHD1 EPB41L4A EPDR1 EPHB1 EPHB6 EPHX2 EPOP EPOR ERCC1 ERICH5 ETV3L ETV5 EVI2A EVI2B EVL EXOC3L4 EXOSC5 EYA2 EYA4 F13A1 FAAH FAH FAM117B FAM156A FAM174B FAM20C FAM216A FAR2 FBLN2 FBN1 FBP1 FBXO2 FCAR FCER1A FCER1G FCGR1A FCGR2A FCGR2B FCGR2C FCGR3A FCGRT FCMR FCN1 FCRL6 FCRLB FES FFAR4 FGD3 FGF9 FGL2 FGR FHAD1 FJX1 FKBP15 FKBP1B FMN1 FOLR2 FOXD4 FOXD4L1 FOXD4L3 FOXD4L4 FOXRED2 FPR1 FPR3 FRAT1 FRMD4B FSCN1 FSD1L FSTL1 FSTL3 FXYD6 FZD7 GADD45A GAL3ST4 GALM GALR2 GAPT GASK1B GATA3 GATM GCGR GCSAM GFOD1 GFPT2 GFRA2 GHDC GHRL GIMAP1 GIMAP4 GIMAP6 GIMAP7 GIMAP8 GJA1 GLIPR1 GNAI1 GNG11 GNG8 GNGT2 GP1BA GPAT3 GPBAR1 GPC5 GPD1L GPER1 GPR153 GPR157 GPR162 GPR18 GPR34 GPR84 GPX3 GRAMD4 GRIN1 GRIP1 GRK5 GRSF1 GSTM2 H6PD HACD4 HAS1 HBEGF HCAR2 HCAR3 HCN3 HDAC9 HELLS HEXA HEY1 HHEX HIC1 HILPDA HIVEP1 HK2 HLTF HMSD HOPX HOXA5 HPGDS HPS3 HRH2 HSF4 HTRA1 ICAM2 ICAM3 ICAM5 IDO1 IDO2 IFITM10 IGF1 IGSF21 IGSF3 IKZF2 IL10 IL12B IL15 IL16 IL18R1 IL1B IL1R2 IL1RAP IL21R IL23R IL27 IL2RA IL32 IL36R IL40 IL4I1 IL7R IMPA2 INAFM2 INSM1 IPCEF1 IQCJ-SCHIP1 IQGAP2 IRAK3 ITGAD ITGAM ITGAX ITGB5 ITGB7 ITGB8 ITIH1 ITPRIP IZUMO4 JADE3 JAG1 JAML KCNAB2 KCNE1 KCNE3 KCNH3 KCNK17 KCNK5 KCNN1 KCNN4 KCTD12 KCTD15 KDM2B KHDRBS3 KIAA0930 KIF16B KIF17 KIF26B KIF2A KLF5 KLHDC9 L3MBTL4 LACTB2 LAD1 LAIR1 LAMP3 LCP2 LGALS8 LILRA1 LILRA2 LILRA6 LILRB1 LILRB3 LIMCH1 LIMK1 LIPN LMCD1 LMO2 LONRF3 LOXL3 LPAR1 LPAR5 LPAR6 LPCAT2 LRG1 LRIG1 LRP1 LRP8 LRRC25 LRRC26 LRRC61 LRRCC1 LTB4R LTB4R2 LTC4S LY75 LY86 LYL1 LYPD1 MACROD1 MACROH2A2 MAL MAML3 MAN1C1 MAP2K6 MAP3K14 MAP4K1 MAP7 MAPK11 MAPK13 MARCKS MARCKSL1 MBOAT2 MCC MCEMP1 MCF2 MCUB MEF2C MEFV MELTF MEST METRNL METTL27 MFNG MFSD1 MGAM MGAT3 MGAT4A MGLL MGST2 MIA MMD MMP25 MPEG1 MPP7 MPPED2 MPRIP MPZL2 MRC1 MREG MS4A4A MS4A4E MS4A6A MS4A6E MSC MSR1 MST1R MSX1 MT1M MTFMT MTSS1 MXD3 MYD88 MYH11 MYOF NAA25 NAB2 NAIP NAV2 NCALD NCCRP1 NCF2 NCR1 NDE1 NDRG2 NDST1 NECTIN1 NEDD9 NEGR1 NES NEURL3 NFAM1 NGFR NIBAN2 NIM1K NLGN4Y NLRC4 NLRP1 NLRP3 NMRK1 NOL3 NOS1 NOS1AP NPPC NPR1 NR6A1 NRCAM NRG1 NRG2 NRGN NRP2 NRXN2 NTN1 NUAK2 NUB1 NUDT16 NUDT6 NXPH3 OAS1 OLAH OLFML2B OLFML3 OLR1 OPTN ORMDL3 OSBPL1A OSM OTULINL P2RX1 P2RY11 P2RY12 P2RY6 P3H2 PALD1 PALM2AKAP2 PAQR8 PARD3B PARD6A PARVG PBX4 PC PCCA PCNX2 PCTP PDCD1LG2 PDE2A PDGFA PDGFRA PDGFRL PDLIM2 PDLIM7 PEMT PHACTR1 PHC2 PHETA1 PHLDA3 PID1 PIEZO2 PIGM PIGY PIK3AP1 PIK3CD PILRA PIP4P2 PLAUR PLB1 PLCB2 PLCL1 PLCXD1 PLD4 PLEK2 PLEKHG1 PLIN2 PLPPR2 PLXDC2 PLXNA2 PLXNA4 PNP POGLUT1 POU2F2 PPIL1 PPM1F PPM1K PPP1R14C PPP1R16B PPP1R1C PPP2R3A PPY PRAM1 PRAME PRKACB PRMT9 PROC PRRG4 PRRT2 PSD3 PSEN2 PSTPIP1 PSTPIP2 PTGER3 PTGIR PTGS1 PTGS2 PTP4A3 PTPN18 PTPN22 PTPRE PTPRF PTPRG PTPRK PTX3 PVR PYCARD PYGL QTGAL RAB20 RAB23 RAB24 RAB30 RAB33A RAB3D RAB9A RAC2 RAMP1 RARA RARRES2 RASA3 RASAL3 RASGRF1 RASGRP4 RAVER2 RBM38 RBPMS RCBTB2 REC8 RELB RETN RFPL4A RGCC RGS14 RGS18 RGS19 RHEX RHOBTB1 RHOV RHPN1 RIDA RIN1 RIN2 RIPOR2 RNASE2 RNASE6 RNASET2 RNF125 RNF150 RNF166 RNF175 RNF180 RNF207 ROBO1 ROBO3 ROBO4 ROR1 ROR2 RRS1 RXRA RYR1 S100A12 S100Z S1PR1 SAMD14 SAMHD1 SAP30 SATB1 SCIMP SCUBE2 SDS SECTM1 SELL SEMA6A SEMA6B SERHL2 SH3BGRL2 SH3BP4 SH3BP5 SH3PXD2A SH3PXD2B SH3RF1 SHE SHISAL2A SHMT1 SIDT1 SIGLEC1 SIGLEC10 SIGLEC12 SIGLEC14 SIGLEC5 SIGLEC7 SIGLEC9 SINHCAF SIPA1 SKAP2 SLA SLAMF1 SLAMF8 SLC11A1 SLC12A6 SLC16A6 SLC16A9 SLC17A9 SLC18B1 SLC19A1 SLC1A2 SLC22A23 SLC24A3 SLC25A14 SLC25A37 SLC25A40 SLC2A14 SLC2A3 SLC2A5 SLC2A9 SLC35D4 SLC37A2 SLC43A3 SLC46A2 SLC4A11 SLC4A3 SLC5A6 SLC6A12 SLC7A11 SLC8A1 SLCO4A1 SLCO5A1 SMARCD3 SMOC1 SNAI1 SNAI3 SNCA SNTB1 SNX11 SOCS1 SOCS2 SOWAHD SOX5 SPATC1 SPDYA SPEF2 SPINDOC SPNS3 SPRED2 SPRY2 SPTLC2 SRPRB SRSF12 ST14 ST18 ST8SIA1 STAB1 STAP2 STARD13 STEAP1B STEAP3 STON2 STRIP2 SULT1B1 SUSD3 SUSD6 SYNGR1 SYNGR3 SYNPO SYNPO2 SYPL1 SYTL1 TACSTD2 TAGAP TASL TBC1D13 TBC1D4 TBC1D7 TBC1D8 TBXAS1 TC2N TCAF2 TCEA3 TCEAL1 TCF7L1 TEDC1 TESC TFAP4 TFPI TFPI2 TGFBI THBD THBS1 TIAM2 TIFAB TIMP2 TK2 TLCD5 TLN2 TLR10 TLR2 TLR4 TLR6 TLR7 TM6SF1 TMCC2 TMEM131L TMEM144 TMEM150C TMEM154 TMEM156 TMEM176A TMEM191B TMEM220 TMEM236 TMEM255B TMEM268 TMEM273 TMEM52B TMEM71 TMEM86A TMEM8B TMIGD3 TMSB15B TNFAIP6 TNFRSF11A TNFRSF11B TNFRSF12A TNFRSF21 TNFRSF25 TNFRSF4 TNFRSF9 TNFSF14 TNFSF4 TNFSF8 TNNT2 TOP1MT TPCN1 TPST1 TRAF1 TRAFD1 TREM1 TREML1 TRERF1 TRH TRIP10 TRMT6 TRPM2 TSPAN13 TSPAN15 TSPAN32 TTC39C TUBB2B TVP23A TXN UBASH3B UBD UBXN11 UNC5B UPB1 UPK3BL1 USP54 UTF1 UTRN VANGL2 VASH1 VAV3 VCAN VENTX VIPR1 VNN1 VPS37B VSIG4 VTN WDR77 WNT5B XCR1 YIF1B YPEL4 ZBTB10 ZC3H7B ZDHHC1 ZDHHC23 ZEB1 ZFHX2 ZFP36L2 ZFTA ZNF260 ZNF395 ZNF469 ZNF608 ZNF69 ZNF827

Column: media-1.xlsx-Supplementary_Table_3-Unnamed_3
Genes (49): ABI3 ATP5ME ATP5PO BLOC1S1 CASP1 CD14 CD1C CD1D CD33 CD52 CFP CLEC10A CLEC12A CLEC4A DOK2 EIF4EBP1 FCER1A FCN1 GAPT IFI16 IGFBP7 IGSF6 KCNK6 KCTD12 LST1 MEF2C MNDA MRPL34 MS4A6A MYO1F NAA38 NCF2 NDUFB1 PLAC8 POU2F2 PTAFR PYCARD RAC2 RCSD1 RGS18 RGS19 S100A4 S100A9 SAMHD1 SKAP2 SLA TSPO TXNIP ZFP36L2

Column: media-1.xlsx-Supplementary_Table_6-Table_S6_Gene_signature_from_previous_studies
Genes (351): ABL1 ACSS2 ACTN1 ADGRG6 ADISSP ADORA2B AGPAT1 AIM2 ANPEP ANXA6 AP3M2 APOL1 APOL2 APOL3 ARHGAP11B ASAP1 ASB2 ATP6V0A2 AURKB B3GNT7 B4GALT4 BATF3 BCL2L11 BCL2L14 BCL6 BEND5 BIK BIRC5 BMERB1 BTBD19 BTLA C1orf21 C1orf54 CADM1 CALCRL CAMK2D CARM1 CASP2 CBFA2T3 CBL CCDC126 CCDC127 CCDC6 CCDC71L CCDC74A CCNB1 CCND1 CCSER1 CD226 CD38 CD59 CDC20 CDCA7 CDK1 CDK2AP2 CDKL5 CDKN2C CDKN2D CDKN3 CENPE CENPF CENPM CENPU CENPW CEP164 CHAMP1 CHN2 CLCN4 CLEC4C CLEC9A CLIC2 CLIC3 CLNK CLSPN CNFN COMTD1 CPNE3 CPVL CRIP2 CSKMT CSRP1 CST3 CTNNAL1 CXCL9 CYB5R3 CYP2E1 CYYR1 DAPK2 DBN1 DCTPP1 DEF8 DGAT2 DHTKD1 DIPK2A DMD DNASE1L3 DPP4 DST DUSP18 DUSP4 DYSF ECE1 EGLN3 EHD4 ELOVL5 ENPP1 ENSA EPS8L2 ERAP2 EZH2 FAH FAM135A FAM221A FAM3B FAR2 FARP2 FARS2 FBXO27 FCRL6 FGD6 FHIP1B FKBP1B FLNB FLT3 FMNL2 FNBP1 FRY FUCA1 FZD3 G3BP2 GAMT GCSAM GMPR GNAO1 GPER1 GPR157 GPT2 GRAMD2B GRAP2 GSTP1 GYPC H4C3 HACD2 HDAC9 HLA-DOB HMGB3 HMMR HMOX1 HSDL2 HSH2D HTT ICAM3 ICOSLG IDO1 IDO2 IQCE IRAK2 IRF8 ISYNA1 ITGAL ITGB7 KATNA1 KCNJ2 KCNK6 KDM1B KIAA1958 KIF16B KIFC1 KLF8 LACC1 LAG3 LDLRAD3 LGALS2 LIMA1 LPAR5 LPP LRBA LRRC42 LRRCC1 LRRK2 LSM6 LYRM4 MAD2L1 MAGEF1 MAP2K6 MCM7 MGLL MGST1 MIIP MKI67 MPEG1 MSL3 MSRB1 MTERF2 MVB12B MYC MYCL MYEF2 MYLK MYO9A MZT2A NAAA NAPSA NAV1 NBEAL2 NCALD NCKAP5 NCOA7 NEGR1 NET1 NLRC5 NME4 NUBPL NUSAP1 ODC1 OSBPL9 P2RY6 PACS2 PAK3 PARP3 PAWR PCLAF PDE6G PELO PIK3CB PIM2 PLCD1 PLEKHA5 PLK1 PLOD3 PLPP1 PLPP3 PMM1 PNMA1 POLA2 PPM1J PPM1M PPP1R3G PPT1 PPY PRELID2 PRKAR2B PRSS3 PSEN2 PSMB9 PTGER3 PTGES2 PTK2 PXN QPCT QPRT QTGAL RAB11FIP1 RAB29 RAB30 RAB32 RAB33A RAB3IP RAB7B RAMP1 REC8 REPIN1 RGCC RHEX RMI2 RNF8 RRM2 RUBCNL RUSC1 SCARF1 SDHA SELPLG SEMA7A SERPINF1 SERPINF2 SERTAD3 SFT2D2 SHISA4 SHTN1 SLAMF7 SLAMF8 SLC24A4 SLC25A17 SLC25A29 SLC25A4 SLC35E4 SLC46A3 SLC66A1 SLC9A7 SLC9A9 SLCO3A1 SLCO5A1 SNTB2 SNX22 SNX3 SPNS1 SRP19 ST3GAL2 ST3GAL5 ST7 STK32C STMN1 STX3 TACSTD2 TAP1 TAP2 TCEA3 TGDS THRB TIFAB TJP2 TK1 TLR10 TLR3 TMEM14A TMEM260 TMEM50B TMEM97 TOP2A TOX TP53RK TPSAB1 TPSB2 TPX2 TRERF1 TRIP6 TSPAN13 TSPAN2 TSPAN33 TXN TYMS UBE2C UPF2 USP1 USP46 VAC14 VAV3 VCPIP1 VMO1 WARS1 WDFY4 XCR1 ZBED3 ZDHHC18 ZEB1 ZMYND15 ZNF296 ZNF366 ZNF516 ZNF707 ZWINT

Column: media-1.xlsx-Supplementary_Table_6-Unnamed_1
Genes (672): A2M ABHD12 ABHD15 ABL2 ACOT7 ACSL1 ACSL3 ADAM9 ADAMTSL4 ADGRE2 ADM ADPRH AFDN AFF3 AGAP3 AGTRAP AKAP12 AKR1B1 AKR1C3 ALCAM ALDH3B1 ALG2 ALOX5 ALOX5AP AMPD2 ANKH ANKRD22 ANKRD28 ANKRD37 AOAH APOL4 APOL6 AREG ARHGAP18 ARHGAP24 ARHGAP26 ARHGEF40 ARID5A ARID5B ARL5B ARRB2 ARRDC2 ARRDC3 ASGR1 ASGR2 ASPH ATF3 ATG4C ATG7 ATP11A ATP13A3 ATP6AP2 ATP6V0A1 ATP6V1B2 ATP8B4 AVPI1 AXL AZI2 B3GNT5 BAIAP2 BANP BAZ2B BCL2 BCL7A BCO2 BHLHE41 BTG1 C12orf75 C1QA C1QB C1QC C1orf56 C3 C3AR1 C4orf33 C5AR1 CA2 CACNA2D3 CACNA2D4 CACUL1 CALHM6 CAMK1 CAPG CARD16 CARD9 CASP1 CASP4 CATSPER1 CAVIN2 CCDC107 CCDC170 CCDC50 CCL17 CCL2 CCL20 CCL22 CCL3 CCL3L3 CCL4 CCL4L2 CCND2 CCR1 CCR5 CCR6 CCR7 CCRL2 CD109 CD14 CD163 CD180 CD1A CD1B CD1C CD1D CD1E CD2 CD207 CD300A CD300C CD300E CD300LF CD302 CD33 CD36 CD4 CD44 CD5 CD6 CD68 CD9 CDCP1 CDIP1 CDKN1A CEACAM4 CEBPB CEBPD CEP85L CFP CH25H CHD1 CHD3 CHKA CHML CHRNE CHST11 CHSY1 CLCN5 CLDN1 CLEC10A CLEC11A CLEC4A CLEC4E CLEC5A CLN8 CMTM3 COL9A2 COXFA4L3 CPED1 CPM CREB3L2 CREB5 CREBL2 CREM CSF1R CSF3R CSTA CTNND1 CTSA CTSB CTSC CTSH CX3CR1 CXCL2 CXCL3 CXCL8 CYB5D1 CYBB CYBRD1 CYRIA CYSLTR1 DAB2 DAGLB DDHD1 DDX60L DEMA1 DENND3 DENND6B DEPTOR DHRS9 DIAPH2 DNASE2 DOCK4 DOK2 DPEP2 DPYD DSC2 DUSP22 DUSP5 DUSP6 DYNLT1 EAF2 EBI3 EGR1 EGR2 EIF2AK3 ELL2 EMP1 ENG ENHO EPB41L3 EPS8 ERCC1 EREG ETHE1 ETS2 ETV3 ETV5 EVI5 F13A1 FAM107B FAM43A FAS FBP1 FCER1A FCER1G FCGBP FCGR1A FCGR2A FCGR2B FCGR3A FCN1 FGD4 FHL3 FILIP1L FIS1 FKBP5 FLT1 FMNL3 FNDC3B FOSB FOSL2 FOXN3 FOXO3 FPR1 FPR3 FRMD4B FURIN FXYD5 FYB1 G0S2 GABARAPL1 GADD45B GADD45G GALNT3 GAPT GAS2L1 GATM GBGT1 GBP1 GBP2 GBP4 GEM GHRL GIMAP2 GIMAP4 GIMAP7 GK GLRX GLUL GNAQ GPR183 GPR34 GPR84 GPX7 GSTM3 GZMB HAS1 HBEGF HCAR2 HCST HELZ2 HERPUD1 HES4 HGSNAT HIBADH HIF1A HK2 HNMT HPGD HPGDS HSPA6 HSPBAP1 HVCN1 HYCC1 ID3 IER2 IER3 IFI44 IFI44L IFI6 IFITM1 IFITM2 IFITM3 IGSF6 IL10 IL12RB1 IL13RA1 IL17RA IL18 IL1A IL1B IL1R1 IL1R2 IL1RAP IL1RN IL22RA2 IL27RA IL3RA IL4R IL7R INHBA INSIG1 INSR IRAK3 IRF2BPL IRF4 IRS2 ITGA5 ITGAM ITGAV ITGAX ITM2B ITPR1 ITPR2 ITPRIP ITSN1 JAML JDP2 JMY JUNB KCNAB2 KCNMB1 KCNN4 KCTD5 KDM6B KMO KYNU LAIR1 LAMP1 LAMP3 LATS2 LCP2 LGALS3BP LGALS8 LILRA1 LILRA5 LILRB1 LILRB2 LILRB3 LILRB4 LIMS1 LITAF LMO2 LPAR6 LPIN2 LPXN LRG1 LRMDA LRP1 LRRC25 LST1 LTC4S LYSMD2 LYST MACC1 MAFB MAFF MALT1 MAML3 MANBA MB21D2 MBOAT7 MCTP1 MEF2C MEGF9 MGAT4A MID1IP1 MILR1 MKNK1 MMP12 MMP14 MMP19 MMP9 MNDA MOB3B MPHOSPH6 MPP1 MPZL2 MRC1 MS4A4A MS4A6A MS4A7 MSR1 MSRB2 MT1M MT2A MTHFD2 MTR MTSS1 MXD1 MYL9 N4BP2L1 NAIP NAMPT NAT9 NCF2 NCOA4 NECTIN2 NFIL3 NFKB1 NFKBIA NFKBIE NFKBIZ NHERF1 NIBAN2 NINJ1 NINJ2 NLRP3 NPC2 NR4A2 NR4A3 NRN1 NSUN6 NUCB2 NUDT14 NUDT3 NUP214 OGFRL1 OLR1 OPN3 OSM OSTC P2RX7 P2RY13 PAG1 PALLD PAPSS2 PDCL3 PDE3B PDE4A PDK4 PEA15 PHACTR1 PHACTR2 PHLDA1 PHLDB1 PID1 PIGA PIK3C2A PIK3CD PIK3IP1 PILRA PIP4K2A PKIB PLAC8 PLAGL1 PLAU PLAUR PLD4 PLEK2 PLEKHA1 PLIN2 PLSCR1 PLXDC2 PLXNC1 PMP22 PNRC1 PPARD PPM1N PPP1R14A PPP1R15B PPP1R16A PPP1R3B PRAM1 PRDM1 PRKAG2 PRKCA PRKCD PRKCH PRMT9 PRNP PROCR PSTPIP2 PTAFR PTGIR PTGS1 PTGS2 PTK2B PTPN1 PURB PXK QSOX1 RAB9A RALA RAPH1 RASAL3 RASGEF1B RASSF3 RASSF4 RB1 RBM47 RCAN1 RCBTB2 REL RENBP RETN RFX2 RGS16 RGS2 RHBDF2 RHOB RHOH RHOQ RIPK2 RIT1 RNF125 RNF13 RNF130 RNF145 RNF19B RNF213 RNFT1 RPS4Y1 RTN1 RUNX2 S100A13 S100A4 S100A9 SAMSN1 SAP30 SATB1 SAV1 SCARB2 SCPEP1 SDC4 SDS SDSL SEMA4D SEMA6B SERINC5 SERPINA1 SESN1 SFMBT2 SH3BP5 SH3KBP1 SIGLEC7 SIGLEC9 SIRPA SKI SKIL SLA SLC11A1 SLC15A3 SLC16A10 SLC16A3 SLC1A3 SLC25A40 SLC40A1 SLC4A7 SLC7A5 SLC7A7 SLC8A1 SLCO2B1 SMAP2 SMIM3 SMIM30 SNAI1 SNCA SNN SNX18 SOD2 SORL1 SORT1 SPIB SPP1 SPTLC2 SPTY2D1 SRBD1 SRD5A3 SRGAP1 SRGAP2B SRGN SSBP2 ST3GAL6 STAC3 STARD4 STAT4 STING1 STX11 STX6 SUCNR1 SUSD1 SWAP70 SYTL3 TACC1 TAGAP TASL TCF4 TCHH TFEC TGFBR2 TGIF1 THADA THAP2 THBS1 TIPARP TLR2 TM6SF1 TMCC3 TMEM131L TMEM176A TMEM176B TMEM51 TMEM71 TMEM8B TNFAIP3 TNFRSF18 TNFRSF1A TNFRSF1B TNFRSF21 TNFRSF4 TNFSF12 TNFSF13B TNFSF9 TOB1 TOM1 TRAF3IP3 TREM1 TREM2 TRIM14 TRPM4 TSC22D1 TSPAN14 TTYH3 TYROBP UBAC2 UPP1 USP36 UTF1 UTRN VCAN VCL VEGFA VPS37B VSIG4 WBP1L WDR55 WNT5A XAF1 XBP1 XXYLT1 YPEL3 YWHAH ZC3H12A ZDHHC7 ZEB2 ZFAND5 ZFP36L2 ZNF217 ZNF267 ZNF331 ZNF791

Column: media-1.xlsx-Supplementary_Table_6-Unnamed_7
Genes (537): ABRACL ACTB ACTG1 ADA2 ADAM19 ADGRE2 ADGRE5 ADISSP AGTRAP AHNAK AIF1 ALDH2 ALDOA ANXA1 ANXA6 ANXA7 AOC1 AP1S2 APLP2 APOBEC3A APOE ARHGAP10 ARHGDIB ARL6IP5 ARPC1B ARPC3 ARPP19 ASAH1 ASGR1 ASMTL ATF5 ATOX1 ATP5MC2 ATP5MJ ATP6AP2 B2M BASP1 BCL2A1 BCL2L14 BIN2 BIRC3 BLOC1S1 BLVRB BRI3 BST1 BTG1 BTG2 BZW1 C19orf38 C1orf162 C5AR1 CALHM6 CARD16 CASP1 CCDC28B CCDC69 CCL17 CCL19 CCL22 CCL3L3 CCL4 CCL4L2 CCNG2 CCNL1 CCNY CCR1 CCR7 CD14 CD163 CD1B CD1E CD200 CD274 CD300E CD302 CD36 CD37 CD40 CD44 CD48 CD52 CD53 CD68 CD70 CD74 CD80 CD83 CD86 CD93 CDA CDC42EP3 CDKN1A CDKN2D CEBPB CEBPD CERS6 CFD CFLAR CHP1 CKLF CLEC12A CLEC2B CLEC4A CLEC4E CLEC7A CLIC2 CLPTM1 CNPY3 COMMD6 CORO1A COXFA4L3 CPVL CRIP1 CRTAP CSF1R CSF2RA CSF3R CST3 CST7 CTSB CTSD CTSH CTSL CTSS CXCL10 CXCL16 CXCL9 CYB5A CYBA CYBB CYP1B1 CYRIA CYSTM1 CYTIP DAPP1 DAZAP2 DDX21 DENND10 DMXL2 DNAJA1 DNAJB1 DOK2 DPYD DUSP4 DUSP5 DUSP6 EBI3 EGR1 EIF3K EIF4EBP1 ELOB EMP3 ENO1 EPSTI1 EREG ERICH1 ETV3 EVI2A EVI2B FABP5 FBXL5 FCER1G FCGR1A FCGR2A FCGR3A FCGRT FCN1 FGL2 FGR FKBP1A FLT3 FNBP1 FOS FOSL2 FPR1 FSCN1 FTL FXYD5 FYB1 FYTTD1 GABARAP GABARAPL2 GADD45A GADD45B GASK1B GBP1 GCA GIMAP4 GLIPR1 GLRX GLS GLUL GMFG GNG5 GNS GPBP1 GPR137B GPR157 GPR183 GPSM3 GPX1 GPX4 GRAMD1A GRINA GRK2 GRSF1 GSN GSTP1 GZMB H2AZ1 H3-3A HACD4 HAPLN3 HBEGF HCLS1 HCST HINT1 HLA-A HLA-C HLA-DOB HLA-DPA1 HLA-DPB1 HLA-DQA1 HLA-DQA2 HLA-DQB1 HLA-DQB2 HLA-DRA HLA-DRB1 HLA-DRB5 HLA-F HMGB2 HMGN1 HMGN3 HSBP1 HSD17B11 HSP90AA1 HSP90AB1 HSPA1A HSPA1B HSPA8 HSPB1 ICAM3 ID2 IDO1 IFI27L2 IFITM2 IGSF6 IL17RA IL1B IL1RN IL2RG IL32 IL4I1 IL7R IRAK3 IRF2BP2 IRF4 IRF8 IRS2 ISCU ISG20 ITGAM ITGB2 JAML JUN JUND KCTD12 KDM2B KIF2A KLF10 KLF2 KLF6 KYNU LAD1 LAMP3 LAMTOR4 LAP3 LAPTM5 LCP2 LILRA1 LILRA2 LILRA5 LILRB2 LILRB3 LIMD2 LIPA LRP1 LRRC25 LRRK2 LSP1 LST1 LTA4H LY75 LY86 LY96 LYZ MACROH2A1 MACROH2A2 MAFB MALT1 MAP3K13 MAP3K14 MARCKS MARCKSL1 MCL1 MCM5 MCUB MEF2C MEGF9 METTL9 MFSD1 MGLL MGST1 MIDN MMP12 MNDA MPEG1 MREG MS4A6A MS4A7 MSN MT-ND3 MT1X MT2A MTHFD2 MTPN MYL6 MYO1F MYO1G N4BP2L1 NAA25 NABP1 NACA2 NAIP NAMPT NBEAL1 NCF1 NCF2 NDUFB1 NECAP2 NECTIN2 NET1 NFKB1 NFKB2 NFKBID NICOL1 NMRK1 NOP10 NPC2 NPM1 NR4A3 NRP2 NUB1 NUMB NUP214 OAZ1 OSTF1 PARK7 PDCL3 PEA15 PECAM1 PFDN5 PFN1 PIK3AP1 PILRA PIM3 PLAAT3 PLAC8 PLAUR PLBD1 PLGRKT PLIN2 PLP2 PLXDC2 PMAIP1 PNRC1 POGLUT1 POLE4 POU2F2 PPA1 PPM1K PPP1R14A PRAM1 PRELID1 PRKCB PRMT1 PSAP PSME2 PTGES2 PTGIR PTGS2 PTMS PTPN1 PTPN6 PTPRC PTPRE PYCARD RAB31 RAB8B RAB9A RAC2 RALA RAMP1 RAN RASSF4 RBP7 REL RELB REPIN1 RETN RFTN1 RGCC RGS1 RGS18 RGS19 RGS2 RHOB RHOF RIPOR2 RNASE6 RNASET2 RNF130 RNF145 RNF149 RPL32 RPL34 RPL36A RPL39 RPL7 RPS13 RPS24 RPS27L RPS4Y1 RXRA S100A12 S100A4 S100A6 S100A8 S100A9 SAMHD1 SAMSN1 SCPEP1 SDCBP SEC61B SELL SERPINA1 SERPINB9 SERPINF1 SGK1 SH3BGRL3 SIAH2 SINHCAF SIRAL2 SKAP2 SLC11A1 SLC25A37 SLC2A3 SLC7A7 SNX10 SOCS1 SOCS2 SORL1 SOX4 SPG21 SPI1 SPINT2 SPP1 ST3GAL5 STK17B STK4 STXBP2 SUB1 SULT1A1 SWAP70 SYNGR2 TAGLN2 TAP1 TBC1D4 TBC1D8 TBXAS1 TGFB1 TGFBI TGOLN2 THBS1 TIMP1 TIMP2 TKT TLE4 TLR2 TMEM176A TMEM176B TMSB10 TNFAIP2 TNFAIP8 TNFRSF9 TNFSF10 TOMM34 TOMM7 TPP1 TPT1 TRADD TRAF1 TRAFD1 TREM1 TRIP10 TSPAN13 TSPAN33 TSPO TSTD1 TUBA1B TUBA1C TUBB TUBB2A TUBB2B TUBB6 TVP23A TXN TXNIP TYROBP UBB UBC UBE2F UQCRB UQCRH VAMP8 VASP VCAN VMO1 VNN2 VOPP1 VSIR YPEL5 YWHAQ ZBTB10 ZEB2 ZFP36L2 ZNF90

Column: media-1.xlsx-Supplementary_Table_6-Unnamed_8
Genes (205): ABI3 ACP5 ADA AHR AIF1 ALDH2 ALOX5AP ANKRD28 ANXA1 APLP2 APOC1 APOE AREG ARHGDIB ARPC2 BHLHE40 BID BIN2 C1QB C1QC CALHM6 CAMK1 CAPG CAPZB CCDC12 CCL3 CCL3L3 CCL4 CCL4L2 CCNL1 CD14 CD163 CD36 CD37 CD44 CD52 CD63 CD68 CD79B CD93 CD99 CDKN1C CFD CKB CLEC4E CORO1A COTL1 COXFA4L3 CREB5 CRTAP CSF1R CSF3R CSTA CTSB CTSD CUX1 CXCL2 CXCL3 CXCL8 CYP1B1 CYTIP DRAP1 DUSP6 EGR1 EMB EREG EVL FAM110A FCER1G FCGR3A FOS FOSB FPR3 G0S2 GADD45B GAPDH GCA GPR183 GPX1 GRN GSN HCK HES4 HIF1A HLA-C HLA-DMA HLA-DMB HLA-DQA1 HLA-DQB1 HLA-DRA HLA-DRB1 HMOX1 HSPA1A ICAM2 IER2 IER3 IFI30 IFITM1 IFITM2 IFITM3 IL1B IL1R2 IL1RN IL4I1 IRF2BP2 ITGAM IVNS1ABP JUN JUND KCTD12 KLF2 KLF3 KLF6 LGALS2 LILRA1 LILRB2 LIMD2 LITAF LMNA LRRC25 LST1 LY6E LYN LYPD2 LYZ MAPKAPK3 MCEMP1 MCL1 METTL9 MGST1 MNDA MS4A6A MS4A7 MTSS1 MYO1G NAAA NACA NACA2 NAIP NAMPT NAP1L1 NCF1 NFKBIA NR4A2 OAS1 PECAM1 PILRA PLAUR PLBD1 POU2F2 PPIF PTGES3 PTGS2 PTP4A3 PTPN6 PTPRE QPCT RAP1B RETN RGCC RGS1 RGS19 RGS2 RHOC RNASE6 RNASET2 RPS19 S100A12 S100A8 S100A9 SELL SERPINA1 SERPINB1 SERPINB9 SGK1 SIGLEC10 SLC2A3 SLC2A6 SOCS3 SOD1 SOD2 SPI1 SPN SPP1 STXBP2 SYTL1 TCF7L2 TESC THBS1 TNFAIP3 TNFRSF1B TPPP3 TREM1 TXN TXNIP UNC119 VASP VCAN VIM VMO1 VSIR WARS1 YBX1 ZFP36L1 ZNF703
